Paper: PMC7386131
Gene lists read by software from the paper's tables and supplementary files (Rummagene). Names were converted to human gene symbols, whatever the organism studied; row order is not kept.

Column: fphys-11-00800.nxml--Gene_names
Caption: 20 up-regulated proteins were >11, among which MMP9 showed 318.64 FC as the highest (**Table 3**)  Top-20 proteins identified from fetal membranes associated with preterm birthCSRP1HPGDPKMACSL3FBLN2HMGN2HMGN3CD14BST1CD163LMNB1ICAM1PTPRCCYBBS100A9MPOCTSGELANEITGAMMMP9
Genes (18): ACOX1 ACSL3 ANXA4 CAPG CSRP1 CYB5R1 CYP11A1 EZR HPGD MDH1 PACSIN3 PEBP1 PKM PRDX5 RPL15 RPL30 RPL5 RPS13

Column: fphys-11-00800.nxml--Gene_symbol
Genes (20): ACSL3 BST1 CD14 CD163 CSRP1 CTSG CYBB ELANE FBLN2 HMGN2 HMGN3 HPGD ICAM1 ITGAM LMNB1 MMP9 MPO PKM PTPRC S100A9
